Source: Rummagene, which extracts columns of genes from supplementary tables. Genes are given as human symbols even where the study used another organism, and not in the table's order.

Genes (32): ABCD2, ACTB, ACTN4, ALDOA, ALDOC, APOE, CFB, COTL1, CRYAB, DDAH1, EEF2, ELOB, FABP7, FBXO2, FLNA, GAPDH, GOT1, HSPA5, ITIH2, LDHB, MRS2, NME2, OLA1, PEA15, PEBP1, PGK1, PPIA, PRDX1, PRDX2, SCRN1, TPM1, VCL
Column: v1.xml-Table_3-Swiss_Protein

Paper: PMC4805454
